Gene lists read by software from the paper's tables and supplementary files (Rummagene). Names were converted to human gene symbols, whatever the organism studied; row order is not kept.

Genes (55): KRT17 DSP FLNA TUBA1B KRT23 H4C1 LMNA XRCC5 KRT6A KRT5 H2BC17 FLNB U2AF2 KRT6B TUBB KRT16 NUDT21 MYL6 KRT2 ACTG1 SACK1A KRT13 KRT75 MYH9 MYO1B LAMB3 DDX5 PLEC PUF60 DDX46 ACTC1 ACTB KRT15 ANXA2 MYO1C MYH14 KRT14 KRT7 MYO6 AHNAK MYH11 MYH10 EPPK1 KRT18 HSPA8 H2BC14 KRT19 KRT8 DDX3X TUBB4B LIMA1 GSN MYL12B LUC7L2 MYL9
Column: 40364_2022_353_MOESM1_ESM.xlsx-Table_S6-Unnamed_3
Caption: Bank at IU Simon Comprehensive Cancer Center (KTB) under Institutional Review Board (IRB) protocol #**1**  Additional file 1. It includes subjects demographics and raw data in form of tables

Genes (6): MYL6 DDX3X LIMA1 PLEC LAMB3 MYH10
Column: 40364_2022_Article_353.nxml--Name
Caption: identified by MS, previously identified contaminants were selected and removed from the analysis [30, 3**1**]  FAM83A protein–protein interaction partnersPrimary breast epithelial cellsDDX3XLAMB3hTERT-immortalized breast epithelial cellsLIMA1PLECMYL6MYH10

Paper: PMC8858535
